Gene lists read by software from the paper's tables and supplementary files (Rummagene). Names were converted to human gene symbols, whatever the organism studied; row order is not kept.

Genes (10): CUL1, IL2RA, MAPK11, CD247, PPIE, LBP, FLT4, CD24, MAP2K1, ACVR2B
Column: fped-08-462367.nxml--Nearby_Gene_s
Caption: >1% that showed significant difference between IVIG non-responders and IVIG responders (P < 0.001; **Table 3**)  14 SNP associated with IVIG unresponsive in KDPPIECD247ACVR2BFLT4CUL1IL2RAMAP2K1LBPMAPK11CD24

Genes (8): ZFYVE9, MAP2K1, CUL1, ATG9B, CCL4, IFNA21, AMH, ACVR2B
Column: Table_1.DOCX-0-Nearby_Gene_s
Caption: comparing 488 SNPs and 198 SNPs, and were used to build a scoring model (**Supplementary Table 1**)  Click here for additional data file

Paper: PMC7746618
